Paper: PMC5519192
Gene lists read by software from the paper's tables and supplementary files (Rummagene). Names were converted to human gene symbols, whatever the organism studied; row order is not kept.

Column: oncsis201742x6.docx-0-
Caption: Click here for additional data file
Genes (7): VEGFA, VEGFC, CDH1, GAPDH, CCND2, NRP1, ENG
